Paper: PMC13661278
Gene lists read by software from the paper's tables and supplementary files (Rummagene). Names were converted to human gene symbols, whatever the organism studied; row order is not kept.

Column: 41388_2026_3959_MOESM2_ESM.xlsx-Supplementary_Table_S11-Supplementary_Table_S11_Univariate_Cox_regression_analysis_of_33_candidate_genes_in_TCGA-HNSC
Genes (33): ADAM8, ADAMTS7, ARID3A, CDH11, CEACAM19, CTHRC1, FSCN1, HAS3, HMGA2, IGF2BP2, IL33R, ITGAX, ITGB2, KIF26B, LOXL2, LY6K, NCF2, P4HA1, PAG1, PHLDB2, PLAUR, PPP1R14C, PTGS2, PTHLH, RAB31, RAB42, RNF144A, RSAD2, SERPINE1, SEZ6L2, SLC16A3, TNC, XPR1

Column: 41388_2026_3959_MOESM3_ESM.xlsx-1_DEGs-Supplementary_Table_S8_1_Differentially_expressed_genes_of_the_RNA-seq_shLa_SSB_FaDu_cells_vs_shSc_FaDu_cells
Genes (1397): AADAC, AARS2, ABCA13, ABCA2, ABCA3, ABCB1, ABLIM1, ABR, ABTB3, ACAD9, ACKR4, ACOXL, ACP5, ACSL5, ACTA2, ACTL10, ACTL6B, ACTRT3, ADA, ADAM19, ADAM8, ADAMTS1, ADAMTS5, ADAMTS7, ADAMTSL1, ADGRA2, ADGRB2, ADGRE1, ADGRF3, ADGRF4, ADH1C, ADH7, ADIRF, ADPRHL1, ADRA1A, ADRA1D, ADRA2C, AFP, AGAP2, AGBL4, AGR2, AGT, AHNAK2, AKAP12, AKAP6, AKR1B10, AKR1E2, ALDH1A1, ALDH3A1, ALG6, ALOX5, ALOXE3, ALPG, ALPP, AMIGO2, AMIGO3, ANGPT1, ANGPTL1, ANGPTL4, ANKDD1B, ANKRD26, ANKRD29, ANKRD31, ANKRD34B, ANKRD36C, ANKRD37, ANTXR2, ANXA10, AOC2, AOC3, AP1S2, AP5S1, APBB1, APC, APCDD1, APOBEC3A, APOBEC3B, APOBEC3D, APOBEC3G, APOC1, APOD, APOL1, APOL3, AREG, ARHGAP40, ARHGAP42, ARHGEF26, ARID3A, ARID5A, ARL11, ARL14, ARL4D, ARMCX1, ARMCX2, ARPC4-TTLL3, ARPIN, ARRDC3, ARRDC4, ASB16, ASPA, ASPHD1, ASPM, ATF3, ATF5, ATOSB, ATP10B, ATP5MF-PTCD1, ATP6V1B1, ATP8A2, ATXN1, AVEN, B3GALT5, B3GNT3, B3GNT8, B4GALNT3, B9D2, BACC1, BACE2, BACH2, BAIAP3, BARX1, BCAN, BCAS1, BCL2A1, BCL2L14, BCLAF1, BDKRB1, BDNF, BEAN1, BHLHA15, BHLHE40, BLACAT1, BMP6, BMPER, BORCS8, BSCL2, C10orf143, C10orf67, C11orf52, C11orf86, C11orf96, C12orf56, C16orf95, C1QTNF1, C1QTNF4, C1orf115, C1orf162, C20orf203, C2CD2, C3orf18, C3orf49, C4BPB, C5, C9orf43, CALB2, CALCR, CALCRL, CALML5, CAMK1D, CAMK1G, CAMK2A, CAMK2B, CAMK2N1, CAMP, CAPG, CAPN12, CAPN5, CAPN6, CAPRIN2, CASTOR1, CATSPER1, CATSPERB, CAVIN2, CBARP, CBLC, CCDC17, CCDC171, CCDC178, CCDC180, CCDC33, CCDC38, CCDC85A, CCDC87, CCDC88B, CCDC89, CCDC92, CCL2, CCL22, CCL28, CCM2L, CCN4, CCN5, CCNB3, CCND2, CCNJL, CCNO, CCRL2, CCT6B, CD200R1L, CD36, CD37, CD38, CD40, CD55, CD68, CD72, CD74, CDH10, CDH11, CDH18, CDH6, CDKN1A, CDKN1C, CDYL2, CEACAM1, CEACAM19, CEACAM5, CEACAM6, CECR2, CEL, CELF6, CENPE, CENPF, CENPV, CERS1, CES1, CFAP157, CFAP206, CFAP410, CFAP45, CFAP52, CFAP53, CFAP57, CFAP58, CFB, CFTR, CGNL1, CH25H, CHGB, CHMP6, CHN1, CHN2, CHPF, CHRNA10, CHRND, CHST1, CILK1, CIMAP2, CKB, CLCA2, CLDN11, CLDN4, CLEC12A, CLEC12B, CLEC2D, CLIC2, CLMP, CLTCL1, CLTRN, CMBL, CMTM7, CMTM8, CNGA3, CNGB3, CNPY4, CNR1, CNRIP1, CNTN5, CNTNAP5, COBLL1, COCH, COL10A1, COL23A1, COL26A1, COL5A3, COL7A1, COL9A2, COLEC12, COQ2, COQ8B, CORO1A, CORO2B, CORO6, COX6B2, COXFA4L3, CPB2, CPEB1, CPM, CPNE5, CPNE7, CPPED1, CPS1, CPT1C, CPVL, CRABP1, CRACDL, CRACR2B, CRB2, CREB5, CRELD1, CRIP2, CRTAP, CRYBG2, CSDC2, CSF2, CSF3, CSRNP1, CSRNP3, CST6, CTHRC1, CTSO, CTTNBP2, CTXN1, CX3CR1, CXCL1, CXCL10, CXCL17, CXCL2, CXCL3, CXCR2, CXCR4, CXCR5, CYB5D2, CYBRD1, CYP24A1, CYP26B1, CYP27B1, CYP4F11, CYP7B1, CYS1, CYTH4, DAAM2, DACT1, DAGLA, DBN1, DCC, DCDC1, DCLK1, DCN, DCST2, DCTN1, DDIT3, DDIT4L, DDN, DEFB126, DEPP1, DET1, DHFR2, DHRS9, DIO2, DISC1, DLC1, DMBX1, DMC1, DMGDH, DMRT3, DNAAF19, DNAAF3, DNAH3, DNAH5, DNAJC22, DNAJC30, DND1, DNM1, DOC2B, DOCK8, DPY19L2, DRC11, DRC4, DRC5, DRP2, DSC3, DSCAM, DUSP1, DUSP10, DUSP19, DUSP2, DUSP5, DUSP6, DUSP8, DYRK1B, DYSF, DZANK1, DZIP1L, DZIP3, ECM1, EDN2, EDNRA, EFCAB12, EFCAB6, EFEMP2, EFHC2, EFNA2, EFNA3, EGF, EGFL6, EGLN3, EHBP1L1, EHD3, EID3, ELFN2, ELMO1, EML2, EMP3, EN2, ENDOD1, ENO2, ENPP1, ENTPD2, EPGN, EPHA4, EPHA5, EPHB6, EPM2A, EPO, ERC2, EREG, ERG, ERICH2, ERICH3, ERICH5, ERMAP, ERRFI1, ETS2, ETV4, ETV5, EXOC3L4, EXTL2, EYA4, F12, F2RL2, FABP6, FAIM, FAM107B, FAM131C, FAM133A, FAM13B, FAM151B, FAM171A2, FAM20C, FAM222A, FAM3C, FAM50B, FAT3, FAT4, FBP1, FBXO32, FBXO36, FCHO1, FDX2, FER1L6, FGD3, FGF1, FGF19, FGF21, FGF3, FGF4, FGL1, FHDC1, FHL1, FHL2, FHL3, FHOD1, FHOD3, FIBCD1, FLI1, FMO3, FMO4, FOLH1, FOSL1, FOXA2, FOXB1, FOXD4, FOXF1, FOXI1, FOXJ1, FPGT-TNNI3K, FREM2, FRMPD3, FSCN1, FUS, FUZ, FXYD5, FYB1, FYB2, FZD10, GABRA3, GABRP, GABRR1, GADD45A, GAL3ST1, GALM, GALNS, GALNT14, GALNT6, GANC, GAREM1, GARIN1A, GARIN1B, GAS2, GATA5, GBGT1, GBP7, GCNA, GCNT3, GCOM1, GDF15, GDF9, GDPD3, GFI1, GFOD1, GFRA3, GIMAP2, GJB2, GJC1, GLDN, GLI1, GLOD5, GOLGA8J, GOLGA8M, GOLGB1, GP1BA, GPAT3, GPATCH4, GPC2, GPNMB, GPR137C, GPR157, GPR162, GPR176, GPRASP2, GPRIN2, GPSM1, GPSM3, GPX2, GRB7, GREB1, GRHL1, GRIK2, GRM4, GSTA2, GUCA1B, GZMM, H2AC12, H2AC13, H2AC14, H2AC17, H2AC25, H2BC26, H2BC4, H2BC5, H3C10, H3C2, H3C3, H3C6, H3C8, H4C8, HAGHL, HAS3, HBEGF, HCAR3, HCLS1, HDAC9, HDDC3, HECW2, HEG1, HENMT1, HEPHL1, HERPUD1, HES7, HEXIM2, HFM1, HHIPL2, HK2, HLA-DPA1, HLA-DRA, HLA-DRB5, HLX, HMCN1, HMGA1, HMGA2, HMGN5, HNF4A, HNRNPA1L2, HOGA1, HOXB13, HOXB8, HOXB9, HOXC8, HOXD10, HOXD11, HOXD9, HPGD, HR, HRK, HRNR, HS3ST1, HS3ST3B1, HS3ST5, HSPB8, HTR7, HTRA3, HYI, IDNK, IDO1, IDO2, IER5, IFIT1, IFITM2, IFNAR2-IL10RB, IFNE, IFNGR1, IFT46, IGF2BP2, IGFBP5, IGFL1, IGSF10, IGSF9B, IKZF1, IL11, IL11RA, IL17C, IL1R1, IL1RN, IL20RA, IL20RB, IL22RA2, IL24, IL33R, IL36G, IL38, IL40, IL4R, IL7R, INAFM1, ING3, INHBE, INSC, INSR, IP6K3, IQGAP2, IRAK2, ISY1-RAB43, ITGA1, ITGA2, ITGA2B, ITGAX, ITGB2, ITGB3, ITGB8, ITPRIP, IZUMO1, JADE2, JAK3, JMJD8, JPH3, KANK1, KANK4, KCNC4, KCND1, KCNH1, KCNH3, KCNJ1, KCNJ11, KCNJ12, KCNJ15, KCNJ2, KCNK10, KCNQ1, KCNS3, KCNT1, KCTD17, KDM7A, KDM8, KIAA0825, KIAA1549L, KIF18A, KIF18B, KIF26B, KIF5C, KIF6, KIFC2, KLB, KLF11, KLHL22, KLHL30, KLHL41, KLK1, KLK6, KLRC4, KNDC1, KRCC1, KREMEN2, KRT13, KRT15, KRT222, KRT3, KRT4, KRT5, KRT6B, KRT86, KRT9, KRTAP3-2, KSR2, L1CAM, L3MBTL2, LAMC3, LANCL2, LAPTM5, LBH, LCMT2, LCP1, LETM2, LFNG, LGALS9, LGI2, LGSN, LHFPL2, LHFPL5, LHX1, LHX3, LHX5, LHX8, LIAT1, LIF, LIME1, LIN7A, LINGO2, LIPC, LIPE, LIPH, LIPJ, LIPT2, LOC124900192, LOC127933115, LOC128031837, LOXL2, LPAR3, LRIT3, LRRC3, LRRC32, LRRC37A3, LRRC46, LRRC71, LRRIQ3, LRRIQ4, LRTM2, LTB, LTBP4, LY6D, LY6K, LY75, LY96, LYN, LYPD1, LYPD3, LYPLA1, LZTS1, MAB21L3, MACROD2, MAF, MAFB, MAFK, MALL, MAOA, MAP10, MAP1A, MAP1B, MAP2K6, MAP7D2, MAPK11, MAPK15, MAPRE3, MAPT, MARCHF9, MAS1, MAT1A, MAT2A, MATN2, MBLAC1, MCEMP1, MCF2L2, MCMDC2, MDH1B, ME3, MED11, MEIOC, MET, METRN, METTL24, METTL25, MFNG, MGAM, MGLL, MINDY4, MLPH, MMD, MMP10, MMP12, MMP2, MMP20, MMP28, MMP7, MPIG6B, MPPED2, MROH6, MROH8, MRPS11, MSH4, MTHFR, MTSS1, MTURN, MUC22, MUC3A, MUC5B, MVB12B, MXD1, MYADM, MYL9, MYO1E, MYO1F, MYOM1, MYPN, MZB1, N4BP2L1, N4BP3, NAA80, NAALAD2, NAGS, NALCN, NAP1L3, NAT1, NATD1, NBEAL2, NCF2, NCOA5, NCR3LG1, NDRG1, NDST2, NEB, NECAB2, NEK11, NEK8, NEURL1, NEURL3, NEUROG2, NEXN, NGEF, NIPAL4, NKAIN1, NKAIN2, NKX2-1, NKX2-3, NOS3, NPDC1, NPHS1, NPIPB15, NPIPB6, NPIPB8, NPIPB9, NPM2, NPR1, NPR3, NPTXR, NR2E3, NR3C2, NRG2, NRGN, NT5E, NT5M, NTF3, NTS, NUDT18, NUDT7, NUPR1, NXPH4, NYNRIN, ODAM, OIT3, OLFM1, OR1F1, OR2H1, OR2I1, OR5A2, OSBPL3, OTOP2, OVCA2, OVOL1, P2RX5, P2RY2, P4HA1, PABPC4L, PADI1, PAG1, PALMD, PANX2, PAPPA2, PARD3B, PCBP4, PCDH10, PCDH18, PCDH9, PCDHA11, PCDHA7, PCDHB7, PCDHB9, PCDHGB2, PCED1B, PDE11A, PDE3A, PDE6B, PDK1, PDLIM3, PDP1, PDZD4, PDZK1IP1, PEBP4, PER3, PET117, PEX10, PEX11A, PEX11G, PGF, PHETA2, PHF7, PHLDA1, PHLDA2, PHLDB2, PHOSPHO2, PHYHD1, PI3, PIGQ, PIGR, PIK3CD, PIM1, PITX2, PKD1L2, PKIA, PLAC8L1, PLAG1, PLAT, PLAUR, PLCG2, PLCH2, PLCXD3, PLEKHF1, PLEKHG1, PLIN2, PLPPR4, PLXDC2, PLXND1, PMAIP1, PNLIPRP3, POC1B-GALNT4, POF1B, POLR2L, POLR3H, POMGNT2, PON1, PON3, POPDC2, POU2AF1, POU6F1, PPARG, PPFIA4, PPM1E, PPM1J, PPM1M, PPP1R14C, PPP2R2C, PPP4R4, PRDM16, PRKCE, PRKCQ, PRKX, PRMT6, PROCR, PRPH, PRR16, PRR19, PRR36, PRRG2, PRRT1, PRRT3, PRRT4, PRSS2, PRSS22, PRSS23, PRSS53, PSAP, PSCA, PSD4, PTGS2, PTHLH, PTK2B, PTPRB, PTPRD, PTPRE, PTPRH, PWWP3B, PYCR1, PYGM, PYHIN1, PYY, QPCTL, RAB15, RAB29, RAB30, RAB31, RAB39B, RAB3A, RAB42, RABEP2, RABL2B, RASA4, RASA4B, RASD2, RASGRF1, RASIP1, RASSF5, RASSF6, RASSF9, RBM4B, RBPMS2, RCAN2, RCBTB2, RCOR2, RELL2, REPS2, RERGL, RFPL1, RGL3, RGS14, RGS16, RGS6, RGS9, RHBDL1, RHEBL1, RHOBTB1, RHOBTB3, RHOG, RIC3, RIMBP3, RIMKLA, RIMS3, RIPOR1, RMDN2, RNASE4, RNASE7, RNASEH2C, RNASEL, RNF112, RNF125, RNF144A, RNF152, RNF169, RNF208, RNF223, RNF224, ROBO2, ROR1, RP1, RPGRIP1, RPS10-NUDT3, RRAGD, RSAD2, RTKN2, RTN4RL1, RTN4RL2, RUNDC3A, RUNX2, S100A14, S100A4, S100A7A, S100A9, S100P, S1PR1, SACK1A, SALL3, SAMD14, SAMD15, SAMD4A, SAMD9L, SAMHD1, SARM1, SAT1, SAXO1, SBK1, SBK3, SCARF1, SCEL, SCGB1A1, SCN1B, SCN4B, SCNN1G, SDK2, SDR16C5, SDR42E1, SEC14L4, SELENBP1, SEMA3A, SEMA3B, SEMA6B, SEMA7A, SERHL2, SERPINA10, SERPINA3, SERPINB7, SERPINE1, SERPINE2, SERPINF1, SERPINF2, SERTAD4, SEZ6L2, SFTPD, SGK2, SGTB, SH2B2, SH2D5, SH3BGRL2, SH3PXD2B, SH3RF3, SHANK2, SHISA8, SHISAL1, SHOX2, SHPK, SIAH3, SIM1, SIRPB2, SLAMF7, SLC15A3, SLC16A2, SLC16A3, SLC16A6, SLC24A2, SLC24A4, SLC25A27, SLC25A41, SLC25A48, SLC26A4, SLC28A2, SLC29A1, SLC29A4, SLC2A10, SLC2A3, SLC2A6, SLC2A8, SLC34A1, SLC38A3, SLC39A2, SLC39A5, SLC44A4, SLC45A3, SLC4A10, SLC4A7, SLC52A1, SLC5A3, SLC6A16, SLC6A6, SLC6A8, SLC8A1, SLC9A5, SLCO2A1, SLCO4A1, SLCO4C1, SLITRK3, SMAD7, SMARCA1, SMCO3, SMIM10L2A, SMIM22, SMIM35, SMOX, SMTNL1, SNAI1, SORCS2, SOST, SOX2, SOX6, SOX7, SOX9, SP2, SPACDR, SPATA25, SPDYE2, SPDYE2B, SPDYE6, SPEF2, SPHK1, SPIB, SPIRE1, SPMIP4, SPNS2, SPNS3, SPOCK1, SPOCK3, SPRY1, SPRY4, SPTLC3, SPX, SRPX, SRPX2, SRRM3, ST6GAL1, ST6GALNAC1, ST6GALNAC2, ST8SIA4, STAG1, STAR, STARD5, STC1, STIMATE-MUSTN1, STK33, STMN3, STON1, STON1-GTF2A1L, STRA6, STX10, STX11, STXBP1, STXBP4, SUCNR1, SULF2, SULT2B1, SV2A, SYCE2, SYNDIG1L, SYNE3, SYNGR3, SYT16, SYT7, SYTL2, SYTL5, TAF6L, TAL1, TAPBPL, TBC1D30, TCAF2, TCEAL1, TCF7, TCHH, TCHHL1, TECTA, TEF, TENM3, TET1, TEX19, TFCP2L1, TFPI, TFPI2, TG, TGFB1, TGFB1I1, TGFB2, TGFBI, TGFBR3L, TGM2, THAP8, THBD, THSD4, THSD7A, TIGIT, TIMP2, TIMP4, TINAGL1, TIPARP, TLCD3B, TLE2, TLE6, TLL2, TLN2, TM4SF19, TM6SF1, TMBIM4, TMC7, TMC8, TMEM156, TMEM158, TMEM163, TMEM171, TMEM232, TMEM234, TMEM255B, TMEM265, TMEM38A, TMEM45A, TMEM47, TMEM74B, TMEM98, TMOD1, TMPRSS11A, TMTC3, TNC, TNFAIP3, TNFRSF11B, TNFRSF13C, TNFRSF21, TNFRSF9, TNFSF11, TNFSF13B, TNIK, TNNC1, TNNI3, TNNT1, TNNT2, TNNT3, TNS3, TNXB, TOX2, TP53I3, TPTEP2-CSNK1E, TRA2A, TRABD2A, TRDMT1, TRIB3, TRIM21, TRIM22, TRIM55, TRIM6-TRIM34, TRIM7, TRIM9, TRIML2, TRMO, TRMT2B, TRO, TRPA1, TRPC4, TRPM6, TRPV4, TRPV6, TRUB2, TSLP, TSNAXIP1, TSPAN11, TSPAN12, TSPAN18, TSPAN5, TST, TTBK1, TTC21A, TTC9, TTLL3, TTPAL, TUBA4A, TXNIP, TYRP1, TZMP1, UBASH3B, UBD, UBL4B, UGT1A4, UGT2B15, UNC5A, UPK3BL2, UPP1, USH1G, UTP20, VAMP5, VAT1, VEGFA, VEGFC, VILL, VNN1, VPS35L, VWA2, WIPI1, WNK3, WNK4, WNT10A, WNT16, WNT2B, WNT4, WNT7A, WSB1, XAF1, XPR1, YBX2, YY2, ZBTB10, ZBTB12, ZBTB38, ZBTB46, ZCCHC24, ZDHHC11, ZDHHC11B, ZDHHC16, ZIC2, ZNF121, ZNF185, ZNF235, ZNF268, ZNF274, ZNF382, ZNF486, ZNF704, ZNF774

Column: 41388_2026_3959_MOESM3_ESM.xlsx-1_DEGs-Unnamed_1
Genes (1399): AADAC, AARS2, ABCA13, ABCA2, ABCA3, ABCB1, ABLIM1, ABR, ABTB3, ACAD9, ACKR4, ACOXL, ACP5, ACSL5, ACTA2, ACTL10, ACTL6B, ACTRT3, ADA, ADAM19, ADAM8, ADAMTS1, ADAMTS5, ADAMTS7, ADAMTSL1, ADGRA2, ADGRB2, ADGRE1, ADGRF3, ADGRF4, ADH1C, ADH7, ADIRF, ADPRHL1, ADRA1A, ADRA1D, ADRA2C, AFP, AGAP2, AGBL4, AGR2, AGT, AHNAK2, AKAP12, AKAP6, AKR1B10, AKR1E2, ALDH1A1, ALDH3A1, ALG6, ALOX5, ALOXE3, ALPG, ALPP, AMIGO2, AMIGO3, ANGPT1, ANGPTL1, ANGPTL4, ANKDD1B, ANKRD26, ANKRD29, ANKRD31, ANKRD34B, ANKRD36C, ANKRD37, ANTXR2, ANXA10, AOC2, AOC3, AP1S2, AP5S1, APBB1, APC, APCDD1, APOBEC3A, APOBEC3B, APOBEC3D, APOBEC3G, APOC1, APOD, APOL1, APOL3, AREG, ARHGAP40, ARHGAP42, ARHGEF26, ARID3A, ARID5A, ARL11, ARL14, ARL4D, ARMCX1, ARMCX2, ARPC4-TTLL3, ARPIN, ARRDC3, ARRDC4, ASB16, ASPA, ASPHD1, ASPM, ATF3, ATF5, ATOSB, ATP10B, ATP5MF-PTCD1, ATP6V1B1, ATP8A2, ATXN1, AVEN, B3GALT5, B3GNT3, B3GNT8, B4GALNT3, B9D2, BACC1, BACE2, BACH2, BAIAP3, BARX1, BCAN, BCAS1, BCL2A1, BCL2L14, BCLAF1, BDKRB1, BDNF, BEAN1, BHLHA15, BHLHE40, BLACAT1, BMP6, BMPER, BORCS8, BSCL2, C10orf143, C10orf67, C11orf52, C11orf86, C11orf96, C12orf56, C16orf95, C1QTNF1, C1QTNF4, C1orf115, C1orf162, C20orf203, C2CD2, C3orf18, C3orf49, C4BPB, C5, C9orf43, CALB2, CALCR, CALCRL, CALML5, CAMK1D, CAMK1G, CAMK2A, CAMK2B, CAMK2N1, CAMP, CAPG, CAPN12, CAPN5, CAPN6, CAPRIN2, CASTOR1, CATSPER1, CATSPERB, CAVIN2, CBARP, CBLC, CCDC17, CCDC171, CCDC178, CCDC180, CCDC33, CCDC38, CCDC85A, CCDC87, CCDC88B, CCDC89, CCDC92, CCL2, CCL22, CCL28, CCM2L, CCN4, CCN5, CCNB3, CCND2, CCNJL, CCNO, CCRL2, CCT6B, CD200R1L, CD36, CD37, CD38, CD40, CD55, CD68, CD72, CD74, CDH10, CDH11, CDH18, CDH6, CDKN1A, CDKN1C, CDYL2, CEACAM1, CEACAM19, CEACAM5, CEACAM6, CECR2, CEL, CELF6, CENPE, CENPF, CENPV, CERS1, CES1, CFAP157, CFAP206, CFAP410, CFAP45, CFAP52, CFAP53, CFAP57, CFAP58, CFB, CFTR, CGNL1, CH25H, CHGB, CHMP6, CHN1, CHN2, CHPF, CHRNA10, CHRND, CHST1, CILK1, CIMAP2, CKB, CLCA2, CLDN11, CLDN4, CLEC12A, CLEC12B, CLEC2D, CLIC2, CLMP, CLTCL1, CLTRN, CMBL, CMTM7, CMTM8, CNGA3, CNGB3, CNPY4, CNR1, CNRIP1, CNTN5, CNTNAP5, COBLL1, COCH, COL10A1, COL23A1, COL26A1, COL5A3, COL7A1, COL9A2, COLEC12, COQ2, COQ8B, CORO1A, CORO2B, CORO6, COX6B2, COXFA4L3, CPB2, CPEB1, CPM, CPNE5, CPNE7, CPPED1, CPS1, CPT1C, CPVL, CRABP1, CRACDL, CRACR2B, CRB2, CREB5, CRELD1, CRIP2, CRTAP, CRYBG2, CSDC2, CSF2, CSF3, CSRNP1, CSRNP3, CST6, CTHRC1, CTSO, CTTNBP2, CTXN1, CX3CR1, CXCL1, CXCL10, CXCL17, CXCL2, CXCL3, CXCR2, CXCR4, CXCR5, CYB5D2, CYBRD1, CYP24A1, CYP26B1, CYP27B1, CYP4F11, CYP7B1, CYS1, CYTH4, DAAM2, DACT1, DAGLA, DBN1, DCC, DCDC1, DCLK1, DCN, DCST2, DCTN1, DDIT3, DDIT4L, DDN, DEFB126, DEPP1, DET1, DHFR2, DHRS9, DIO2, DISC1, DLC1, DMBX1, DMC1, DMGDH, DMRT3, DNAAF19, DNAAF3, DNAH3, DNAH5, DNAJC22, DNAJC30, DND1, DNM1, DOC2B, DOCK8, DPY19L2, DRC11, DRC4, DRC5, DRP2, DSC3, DSCAM, DUSP1, DUSP10, DUSP19, DUSP2, DUSP5, DUSP6, DUSP8, DYRK1B, DYSF, DZANK1, DZIP1L, DZIP3, ECM1, EDN2, EDNRA, EFCAB12, EFCAB6, EFEMP2, EFHC2, EFNA2, EFNA3, EGF, EGFL6, EGLN3, EHBP1L1, EHD3, EID3, ELFN2, ELMO1, EML2, EMP3, EN2, ENDOD1, ENO2, ENPP1, ENTPD2, EPGN, EPHA4, EPHA5, EPHB6, EPM2A, EPO, ERC2, EREG, ERG, ERICH2, ERICH3, ERICH5, ERMAP, ERRFI1, ETS2, ETV4, ETV5, EXOC3L4, EXTL2, EYA4, F12, F2RL2, FABP6, FAIM, FAM107B, FAM131C, FAM133A, FAM13B, FAM151B, FAM171A2, FAM20C, FAM222A, FAM3C, FAM50B, FAT3, FAT4, FBP1, FBXO32, FBXO36, FCHO1, FDX2, FER1L6, FGD3, FGF1, FGF19, FGF21, FGF3, FGF4, FGL1, FHDC1, FHL1, FHL2, FHL3, FHOD1, FHOD3, FIBCD1, FLI1, FMO3, FMO4, FOLH1, FOSL1, FOXA2, FOXB1, FOXD4, FOXF1, FOXI1, FOXJ1, FPGT-TNNI3K, FREM2, FRMPD3, FSCN1, FUS, FUZ, FXYD5, FYB1, FYB2, FZD10, GABRA3, GABRP, GABRR1, GADD45A, GAL3ST1, GALM, GALNS, GALNT14, GALNT6, GANC, GAREM1, GARIN1A, GARIN1B, GAS2, GATA5, GBGT1, GBP7, GCNA, GCNT3, GCOM1, GDF15, GDF9, GDPD3, GFI1, GFOD1, GFRA3, GIMAP2, GJB2, GJC1, GLDN, GLI1, GLOD5, GOLGA8J, GOLGA8M, GOLGB1, GP1BA, GPAT3, GPATCH4, GPC2, GPNMB, GPR137C, GPR157, GPR162, GPR176, GPRASP2, GPRIN2, GPSM1, GPSM3, GPX2, GRB7, GREB1, GRHL1, GRIK2, GRM4, GSTA2, GUCA1B, GZMM, H2AC12, H2AC13, H2AC14, H2AC17, H2AC25, H2BC26, H2BC4, H2BC5, H3C10, H3C2, H3C3, H3C6, H3C8, H4C8, HAGHL, HAS3, HBEGF, HCAR3, HCLS1, HDAC9, HDDC3, HECW2, HEG1, HENMT1, HEPHL1, HERPUD1, HES7, HEXIM2, HFM1, HHIPL2, HK2, HLA-DPA1, HLA-DRA, HLA-DRB5, HLX, HMCN1, HMGA1, HMGA2, HMGN5, HNF4A, HNRNPA1L2, HOGA1, HOXB13, HOXB8, HOXB9, HOXC8, HOXD10, HOXD11, HOXD9, HPGD, HR, HRK, HRNR, HS3ST1, HS3ST3B1, HS3ST5, HSPB8, HTR7, HTRA3, HYI, IDNK, IDO1, IDO2, IER5, IFIT1, IFITM2, IFNAR2-IL10RB, IFNE, IFNGR1, IFT46, IGF2BP2, IGFBP5, IGFL1, IGSF10, IGSF9B, IKZF1, IL11, IL11RA, IL17C, IL1R1, IL1RN, IL20RA, IL20RB, IL22RA2, IL24, IL33R, IL36G, IL38, IL40, IL4R, IL7R, INAFM1, ING3, INHBE, INSC, INSR, IP6K3, IQGAP2, IRAK2, ISY1-RAB43, ITGA1, ITGA2, ITGA2B, ITGAX, ITGB2, ITGB3, ITGB8, ITPRIP, IZUMO1, JADE2, JAK3, JMJD8, JPH3, KANK1, KANK4, KCNC4, KCND1, KCNH1, KCNH3, KCNJ1, KCNJ11, KCNJ12, KCNJ15, KCNJ2, KCNK10, KCNQ1, KCNS3, KCNT1, KCTD17, KDM7A, KDM8, KIAA0825, KIAA1549L, KIF18A, KIF18B, KIF26B, KIF5C, KIF6, KIFC2, KLB, KLF11, KLHL22, KLHL30, KLHL41, KLK1, KLK6, KLRC4, KNDC1, KRCC1, KREMEN2, KRT13, KRT15, KRT222, KRT3, KRT4, KRT5, KRT6B, KRT86, KRT9, KRTAP3-2, KSR2, L1CAM, L3MBTL2, LAMC3, LANCL2, LAPTM5, LBH, LCMT2, LCP1, LETM2, LFNG, LGALS9, LGI2, LGSN, LHFPL2, LHFPL5, LHX1, LHX3, LHX5, LHX8, LIAT1, LIF, LIME1, LIN7A, LINGO2, LIPC, LIPE, LIPH, LIPJ, LIPT2, LOC127933115, LOC128031837, LOXL2, LPAR3, LRIT3, LRRC3, LRRC32, LRRC37A3, LRRC46, LRRC71, LRRIQ3, LRRIQ4, LRTM2, LTB, LTBP4, LY6D, LY6K, LY75, LY96, LYN, LYPD1, LYPD3, LYPLA1, LZTS1, MAB21L3, MACROD2, MAF, MAFB, MAFK, MALL, MAOA, MAP10, MAP1A, MAP1B, MAP2K6, MAP7D2, MAPK11, MAPK15, MAPRE3, MAPT, MARCHF9, MAS1, MAT1A, MAT2A, MATN2, MBLAC1, MCEMP1, MCF2L2, MCMDC2, MDH1B, ME3, MED11, MEIOC, MET, METRN, METTL24, METTL25, MFNG, MGAM, MGLL, MINDY4, MLPH, MMD, MMP10, MMP12, MMP2, MMP20, MMP28, MMP7, MPIG6B, MPPED2, MROH6, MROH8, MRPS11, MSH4, MT-CYB, MTHFR, MTSS1, MTURN, MUC22, MUC3A, MUC5B, MVB12B, MXD1, MYADM, MYL9, MYO1E, MYO1F, MYOM1, MYPN, MZB1, N4BP2L1, N4BP3, NAA80, NAALAD2, NAGS, NALCN, NAP1L3, NAT1, NATD1, NBEAL2, NBL1, NCF2, NCOA5, NCR3LG1, NDRG1, NDST2, NEB, NECAB2, NEK11, NEK8, NEURL1, NEURL3, NEUROG2, NEXN, NGEF, NIPAL4, NKAIN1, NKAIN2, NKX2-1, NKX2-3, NOS3, NPDC1, NPHS1, NPIPB15, NPIPB6, NPIPB8, NPIPB9, NPM2, NPR1, NPR3, NPTXR, NR2E3, NR3C2, NRG2, NRGN, NT5E, NT5M, NTF3, NTS, NUDT18, NUDT7, NUPR1, NXPH4, NYNRIN, ODAM, OIT3, OLFM1, OR1F1, OR2H1, OR2I1, OR5A2, OSBPL3, OTOP2, OVCA2, OVOL1, P2RX5, P2RY2, P4HA1, PABPC4L, PADI1, PAG1, PALMD, PANX2, PAPPA2, PARD3B, PCBP4, PCDH10, PCDH18, PCDH9, PCDHA11, PCDHA7, PCDHB7, PCDHB9, PCDHGB2, PCED1B, PDE11A, PDE3A, PDE6B, PDK1, PDLIM3, PDP1, PDZD4, PDZK1IP1, PEBP4, PER3, PET117, PEX10, PEX11A, PEX11G, PGF, PHETA2, PHF7, PHLDA1, PHLDA2, PHLDB2, PHOSPHO2, PHYHD1, PI3, PIGQ, PIGR, PIK3CD, PIM1, PINX1, PITX2, PKD1L2, PKIA, PLAC8L1, PLAG1, PLAT, PLAUR, PLCG2, PLCH2, PLCXD3, PLEKHF1, PLEKHG1, PLIN2, PLPPR4, PLXDC2, PLXND1, PMAIP1, PNLIPRP3, POC1B-GALNT4, POF1B, POLR2L, POLR3H, POMGNT2, PON1, PON3, POPDC2, POU2AF1, POU6F1, PPARG, PPFIA4, PPM1E, PPM1J, PPM1M, PPP1R14C, PPP2R2C, PPP4R4, PRDM16, PRKCE, PRKCQ, PRKX, PRMT6, PROCR, PRPH, PRR16, PRR19, PRR36, PRRG2, PRRT1, PRRT3, PRRT4, PRSS2, PRSS22, PRSS23, PRSS53, PSAP, PSCA, PSD4, PTGS2, PTHLH, PTK2B, PTPRB, PTPRD, PTPRE, PTPRH, PWWP3B, PYCR1, PYGM, PYHIN1, PYY, QPCTL, RAB15, RAB29, RAB30, RAB31, RAB39B, RAB3A, RAB42, RABEP2, RABL2B, RASA4, RASA4B, RASD2, RASGRF1, RASIP1, RASSF5, RASSF6, RASSF9, RBM4B, RBPMS2, RCAN2, RCBTB2, RCOR2, RELL2, REPS2, RERGL, RFPL1, RGL3, RGS14, RGS16, RGS6, RGS9, RHBDL1, RHEBL1, RHOBTB1, RHOBTB3, RHOG, RIC3, RIMBP3, RIMKLA, RIMS3, RIPOR1, RMDN2, RNASE4, RNASE7, RNASEH2C, RNASEL, RNF112, RNF125, RNF144A, RNF152, RNF169, RNF208, RNF223, RNF224, ROBO2, ROR1, RP1, RPGRIP1, RPS10-NUDT3, RRAGD, RSAD2, RTKN2, RTN4RL1, RTN4RL2, RUNDC3A, RUNX2, S100A14, S100A4, S100A7A, S100A9, S100P, S1PR1, SACK1A, SALL3, SAMD14, SAMD15, SAMD4A, SAMD9L, SAMHD1, SARM1, SAT1, SAXO1, SBK1, SBK3, SCARF1, SCEL, SCGB1A1, SCN1B, SCN4B, SCNN1G, SDK2, SDR16C5, SDR42E1, SEC14L4, SELENBP1, SEMA3A, SEMA3B, SEMA6B, SEMA7A, SERHL2, SERPINA10, SERPINA3, SERPINB7, SERPINE1, SERPINE2, SERPINF1, SERPINF2, SERTAD4, SEZ6L2, SFTPD, SGK2, SGTB, SH2B2, SH2D5, SH3BGRL2, SH3PXD2B, SH3RF3, SHANK2, SHISA8, SHISAL1, SHOX2, SHPK, SIAH3, SIM1, SIRPB2, SLAMF7, SLC15A3, SLC16A2, SLC16A3, SLC16A6, SLC24A2, SLC24A4, SLC25A27, SLC25A41, SLC25A48, SLC26A4, SLC28A2, SLC29A1, SLC29A4, SLC2A10, SLC2A3, SLC2A6, SLC2A8, SLC34A1, SLC38A3, SLC39A2, SLC39A5, SLC44A4, SLC45A3, SLC4A10, SLC4A7, SLC52A1, SLC5A3, SLC6A16, SLC6A6, SLC6A8, SLC8A1, SLC9A5, SLCO2A1, SLCO4A1, SLCO4C1, SLITRK3, SMAD7, SMARCA1, SMCO3, SMIM10L2A, SMIM22, SMIM35, SMOX, SMTNL1, SNAI1, SORCS2, SOST, SOX2, SOX6, SOX7, SOX9, SP2, SPACDR, SPATA25, SPDYE2, SPDYE2B, SPDYE6, SPEF2, SPHK1, SPIB, SPIRE1, SPMIP4, SPNS2, SPNS3, SPOCK1, SPOCK3, SPRY1, SPRY4, SPTLC3, SPX, SRPX, SRPX2, SRRM3, ST6GAL1, ST6GALNAC1, ST6GALNAC2, ST8SIA4, STAG1, STAR, STARD5, STC1, STIMATE-MUSTN1, STK33, STMN3, STON1, STON1-GTF2A1L, STRA6, STX10, STX11, STXBP1, STXBP4, SUCNR1, SULF2, SULT2B1, SV2A, SYCE2, SYNDIG1L, SYNE3, SYNGR3, SYT16, SYT7, SYTL2, SYTL5, TAF6L, TAL1, TAPBPL, TBC1D30, TCAF2, TCEAL1, TCF7, TCHH, TCHHL1, TECTA, TEF, TENM3, TET1, TEX19, TFCP2L1, TFPI, TFPI2, TG, TGFB1, TGFB1I1, TGFB2, TGFBI, TGFBR3L, TGM2, THAP8, THBD, THSD4, THSD7A, TIGIT, TIMP2, TIMP4, TINAGL1, TIPARP, TLCD3B, TLE2, TLE6, TLL2, TLN2, TM4SF19, TM6SF1, TMBIM4, TMC7, TMC8, TMEM156, TMEM158, TMEM163, TMEM171, TMEM232, TMEM234, TMEM255B, TMEM265, TMEM38A, TMEM45A, TMEM47, TMEM74B, TMEM98, TMOD1, TMPRSS11A, TMTC3, TNC, TNFAIP3, TNFRSF11B, TNFRSF13C, TNFRSF21, TNFRSF9, TNFSF11, TNFSF13B, TNIK, TNNC1, TNNI3, TNNT1, TNNT2, TNNT3, TNS3, TNXB, TOX2, TP53I3, TPTEP2-CSNK1E, TRA2A, TRABD2A, TRDMT1, TRIB3, TRIM21, TRIM22, TRIM55, TRIM6-TRIM34, TRIM7, TRIM9, TRIML2, TRMO, TRMT2B, TRO, TRPA1, TRPC4, TRPM6, TRPV4, TRPV6, TRUB2, TSLP, TSNAXIP1, TSPAN11, TSPAN12, TSPAN18, TSPAN5, TST, TTBK1, TTC21A, TTC9, TTLL3, TTPAL, TUBA4A, TXNIP, TYRP1, TZMP1, UBASH3B, UBD, UBL4B, UGT1A4, UGT2B15, UNC5A, UPK3BL2, UPP1, USH1G, UTP20, VAMP5, VAT1, VEGFA, VEGFC, VILL, VNN1, VPS35L, VWA2, WIPI1, WNK3, WNK4, WNT10A, WNT16, WNT2B, WNT4, WNT7A, WSB1, XAF1, XPR1, YBX2, YY2, ZBTB10, ZBTB12, ZBTB38, ZBTB46, ZCCHC24, ZDHHC11, ZDHHC11B, ZDHHC16, ZIC2, ZNF121, ZNF185, ZNF235, ZNF268, ZNF274, ZNF382, ZNF486, ZNF704, ZNF774
